Paper: PMC9354605
Source: Rummagene, which extracts columns of genes from supplementary tables. Genes are given as human symbols even where the study used another organism, and not in the table's order.

Column: fimmu-13-887471.nxml--Targets
Caption: in CAR-T cells for breast cancer. Moreover, the summarized targeted information is presented in **Table 1**  The summary of targeted of CAR-T cell therapy in breast cancerHER2TumorHER3/4EGFRMSLNICAM1AXLMUC1GD2FRαPD-L1PTK7Trop2SLC3A2B7-H3CD70VEGFR 2/3TEM8NKG2DLsαvβ6CD32A131RROR1
Genes (14): SLC3A2 ANTXR1 MUC1 ERBB2 ICAM1 MSLN FCGR2A ROR1 AXL PTK7 CD274 EGFR CD70 CD276
